Paper: PMC6902019
Source: Rummagene, which extracts columns of genes from supplementary tables. Genes are given as human symbols even where the study used another organism, and not in the table's order.

Column: Table_1.XLSX-TableS1-Transloc_Candidates-Protein
Caption: fraction, together with a DeqMS calculated P < 0.05 in each of the fractions (**Table S1**)  Click here for additional data file
Genes (235): OXA1L, NFATC3, STAT5A, SYNE2, SEC11A, HVCN1, NFATC1, DHCR7, ZFAND1, NSUN3, HLA-DRA, LPCAT3, NIBAN2, NRBP1, VMA22, ERVK3-1, COX20, PPM1K, GBP2, TUBB, OSTC, PLS1, NUDCD2, PCCA, TWF1, HSD17B11, FASN, CLPTM1, SEC14L2, PBXIP1, MFF, FARSB, YARS2, PDE3B, NHSL2, XPOT, SGPP1, SPCS2, NDUFC2, TMLHE, NDUFA6, ITPR1, MRPL22, ANKH, SEPTIN8, MRPL32, TRIP10, PIGK, GDI1, ACSL6, PCYOX1L, RHOT2, RAP1A, AGL, CTDSP1, EIF4E3, ARLN, TXNIP, NDUFA11, MRPL51, MMAA, SLC25A52, TMEM126A, P4HA1, TMBIM6, DTD2, PAG1, LYPLA2, UROD, TMCC1, PYCARD, CCDC134, UBAC2, MYH10, DOCK5, PIGU, CMC4, RETREG2, VDAC2, POMK, NDUFB11, TMEM134, RFTN1, RAB2A, COX15, APOO, ELMOD2, ACADSB, CLIC1, NDUFA10, MMS19, LPGAT1, CCR6, PLEKHA3, TMF1, PDHX, DHRS1, TBCK, PRKCE, RBM4, COMTD1, PGK2, ETFRF1, NAGK, FKBP1A, DRAM2, SSR3, HM13, CLC, IGF1R, RGS19, JAGN1, NDUFS5, RPS15A, PRAF2, AQP3, VPS37B, MRPL34, SLC35A3, LAPTM5, HRNR, HMBS, DUSP12, HNRNPUL2, GSTM2, UBE2J2, CYP20A1, TAGLN2, GAPVD1, CDC42SE2, CYP51A1, CHKB, SLC25A36, TCP11L2, NME6, TM9SF2, PEA15, TMEM87B, C12orf75, BCAP31, EIF4E2, GOLGA5, KRT17, CHCHD4, DPH6, MARK3, COA1, SLC25A4, POFUT2, CLPTM1L, RDH11, ATP5MK, NDUFB7, PIGBOS1, C3, LNPK, GSK3A, RHOH, SPCS1, C1QBP, GFPT1, SURF4, RDH14, ABRAXAS2, PPP3CB, MRPL9, DERL1, NFKB2, NDUFAB1, TAF12, NT5DC3, KCNA3, GSTT1, MBOAT7, ERG28, ELOVL5, MRPS5, PEBP1, PDLIM5, STMN2, RMDN1, CARMIL1, ALG5, NDUFS8, STING1, CHCHD2, ALAS1, SOAT1, GSTM1, AGPAT3, AFDN, WBP2, ALG11, GADD45GIP1, MOB3A, STAT3, CPTP, ACE, PRKCH, COX7B, NDUFB5, MCCC1, RECK, ENOPH1, PLS3, CD99, POLR2I, MFAP1, CZIB, TOMM40, KATNAL2, COQ3, GNPDA1, SCFD2, CDC26, ZNF395, PEDS1, PTPA, CDK5RAP3, C18orf32, NUBPL, APOA2, PLCH1, NOMO1, BLMH, L2HGDH, GALM, SRSF8, TAMM41, VPS4A, TMEM245, CPOX, MRPS21, MRPS18B, JTB
